Gene lists read by software from the paper's tables and supplementary files (Rummagene). Names were converted to human gene symbols, whatever the organism studied; row order is not kept.

Genes (9): TARDBP, VCP, CHMP2B, MAPT, C9orf72, GRN, FUS, TREM2, DCTN1
Column: fnagi-07-00171.nxml--Gene
Caption: involvement of the anterior temporal lobes is indicative of MAPT mutations (Rohrer et al., **2**)  Preclinical and clinical neuroanatomical correlates in monogenic FTLDGRNMAPTC9orf72VCPTARDBPCHMP2BFUSDCTN1TREM2

Paper: PMC4555036
